Source: Rummagene, which extracts columns of genes from supplementary tables. Genes are given as human symbols even where the study used another organism, and not in the table's order.

Genes (24): APOE, APP, BACE1, C1QTNF6, CD36, CFLAR, CPEB1, CREB1, EFHD2, FGF7, FOXA1, GSDMD, HOXD10, HSPB8, KIAA0319, MAPT, PDCD4, PINK1, SORL1, SOX9, TIMM13, TRAF6, VAMP2, VAV1
Column: ijms-25-06190.nxml-Table_1-miRNA

Genes (9): CHMP2B, GRN, HOXA1, PINK1, PRKAA2, RASA1, TMEM106B, TSPAN5, UPP1
Column: ijms-25-06190.nxml-Table_2-miRNA_Expression_in_Disease

Paper: PMC11172830
